Source: Rummagene, which extracts columns of genes from supplementary tables. Genes are given as human symbols even where the study used another organism, and not in the table's order.

Genes (1345): A2M, ABCA12, ABCA5, ABCA8, ABCB9, ABCG2, ABHD3, ABTB1, ACOT11, ACOX2, ACP3, ACRBP, ACSL5, ACSM3, ACVR1C, ADAM11, ADAM23, ADAMTS3, ADAMTS4, ADAMTS7, ADAMTS8, ADAMTSL4, ADCY5, ADD2, ADD3, ADGRA2, ADORA1, ADPRH, ADRA1B, ADRB2, AFF1, AGTPBP1, AHNAK, AIFM3, AJUBA, AK7, AKAP12, AKNA, AKR1C2, AKTIP, ALCAM, ALDOC, ALPG, ALPI, ALS2CL, ALX4, AMMECR1L, AMOT, ANGPT1, ANGPTL4, ANK3, ANKDD1A, ANKFN1, ANKRD1, ANO2, ANO9, ANTXR2, ANXA6, ANXA9, AP3B2, APBB1, APOBEC3B, APOBR, APOL1, APOL3, AQP1, ARC, ARG2, ARHGAP24, ARHGAP29, ARHGAP9, ARHGEF25, ARHGEF26, ARID3A, ARMH1, ARRB1, ARRDC3, ARRDC4, ART5, ASAP3, ASB18, ASB5, ASB9, ASIC1, ATF3, ATF5, ATG2A, ATP1B2, ATP2A3, ATP2B4, ATP6V0A4, ATP6V1C2, ATP8A1, ATP8B3, ATRNL1, B3GALT4, B3GNT3, B3GNT5, B4GALNT4, BAIAP3, BCAM, BCAR3, BCAT1, BCKDHB, BCL6B, BDKRB1, BDKRB2, BDNF, BEGAIN, BEND6, BGN, BIRC7, BLACAT1, BLK, BMP4, BNC2, BORCS7, BSN, BSPRY, BTBD19, BTBD8, BTC, BTN2A2, BTN3A1, BTN3A2, BTN3A3, C11orf86, C14orf132, C15orf62, C1QL1, C1QL4, C1QTNF1, C1QTNF6, C1orf115, C2CD4D, C3, C3orf80, C4orf54, C5AR1, C6orf132, C8orf74, CA12, CA14, CA5B, CA9, CABP4, CACNA1D, CACNA1G, CACNA2D1, CACNB2, CACNB3, CADM1, CALHM3, CAMK2G, CAMK2N2, CAMK4, CAMLG, CARD10, CARD14, CARD6, CASKIN1, CAVIN1, CAVIN2, CBFA2T3, CBX4, CCDC121, CCDC171, CCDC177, CCDC33, CCDC54, CCDC80, CCDC81, CCL2, CCL21, CCL26, CCN2, CCN5, CCND1, CCNG2, CCNI2, CCT6B, CD19, CD70, CD9, CDC42BPG, CDC42EP1, CDH1, CDH2, CDH5, CDK18, CDK6, CDKN2B, CDKN2C, CEBPA, CEBPG, CECR2, CELSR2, CES3, CETP, CFAP92, CFH, CFI, CGN, CGNL1, CHP1, CHP2, CHRD, CHRFAM7A, CHRNA7, CHRNA9, CHRNB4, CHRND, CHST13, CHST6, CHSY3, CIB2, CIMAP1C, CIROZ, CKMT1A, CKMT1B, CLCF1, CLCN4, CLDN1, CLDN4, CLDN7, CLEC2D, CLGN, CLIC2, CLIP2, CLPSL2, CLTCL1, CMKLR2, CNFN, CNGB1, CNTFR, CNTN2, COL13A1, COL14A1, COL1A1, COL25A1, COL3A1, COL4A3, COL4A4, COL4A6, COL5A3, COL6A1, COL6A2, COL8A1, COL8A2, COL9A2, COLEC10, COLGALT2, COQ10A, CORO6, CP, CPA4, CPA5, CPEB2, CPLX1, CPLX2, CPT1C, CRABP2, CRACDL, CRB2, CREB3L1, CREB3L3, CREB5, CREG2, CRHR2, CRIP1, CRYZ, CSF2RA, CSGALNACT2, CSPG4, CSPG5, CSRNP2, CSTA, CTF1, CTSF, CTSH, CTSS, CTSV, CTTNBP2, CTXN1, CXCL2, CXCR4, CXXC4, CYFIP2, CYP1B1, CYP27C1, CYS1, DAND5, DAPK2, DBNDD1, DCLK2, DDIT3, DENND1C, DENND2C, DENND2D, DENND4A, DES, DGKH, DHRS1, DHRS2, DISC1, DISP3, DIXDC1, DKK1, DKK3, DLG4, DLX1, DMBX1, DMC1, DMGDH, DNAAF3, DNAJC10, DNAJC12, DNAJC22, DNASE1L1, DNM1, DNM3, DNMBP, DNMT3B, DOC2A, DOK7, DRC10, DRC11, DRP2, DUSP6, DUSP9, DYNLL2, DYRK4, ECM2, EDA, EDA2R, EDN1, EDNRA, EEIG2, EFCC1, EFHD2, EFNA3, EFR3B, EGLN3, EHBP1L1, EIF1B, EIF4B, EIF4EBP1, ELFN1, ELFN2, ELMO1, ELOVL2, ELOVL4, EML3, EMP2, ENC1, ENO2, ENO3, ENTPD8, EOMES, EPB41L5, EPCAM, EPHB3, EPN3, ERAP2, ERBB3, ERICH2, ERN1, ERVFRD-1, ETNK2, ETNPPL, EVA1B, EVL, EVPLL, EXTL1, F11R, F2RL1, F2RL2, F3, F7, FA2H, FABP3, FABP6, FAIM2, FAM107A, FAM110D, FAM111B, FAM131C, FAM13C, FAM167A, FAM167B, FAM171A2, FAM246C, FAM24B, FAM43A, FAM81A, FAM89A, FBN2, FBN3, FBXO2, FBXO27, FBXO47, FBXO6, FBXO9, FCGR2A, FCGRT, FGA, FGB, FGD3, FGF13, FGF19, FGF2, FGFBP1, FGFBP3, FGFR2, FGFR4, FGG, FGL1, FHAD1, FHL1, FKBP1B, FLRT1, FLRT2, FLVCR2, FN3K, FOLR1, FOS, FOXB1, FOXC1, FRAS1, FRK, FRMD3, FSCN1, FST, FUCA1, FZD4, GADD45A, GAGE12H, GALK1, GALNT1, GALNT2, GALNT5, GARIN1A, GBP2, GCC1, GCGR, GCK, GCNT2, GDF15, GDPD5, GEM, GFPT1, GIPC3, GIPR, GJB2, GJB3, GLI1, GLP2R, GLUL, GM2A, GMPR, GNAO1, GNG7, GOLGA6L7, GOLGA8H, GOLGA8K, GOLGA8N, GOLGA8O, GOLGA8Q, GOLGA8R, GOLGA8S, GPER1, GPM6B, GPNMB, GPR137B, GPR137C, GPR155, GPR158, GPR162, GPR173, GPR176, GPR37L1, GPRC5B, GPS2, GPT2, GRAMD2B, GRB10, GRB7, GRIK2, GRIN1, GRIN2C, GRIP2, GRK5, GRM1, GSDME, GSN, GSTA4, GSTM4, GTPBP10, GXYLT2, H2BC1, H2BC6, HAPLN3, HCN4, HDAC9, HEMK2, HEY1, HEYL, HGF, HHIP, HIC1, HIPK2, HIVEP3, HLA-DMA, HMCN1, HMCN2, HMG20B, HMGA2, HMSD, HNF4G, HOXB13, HOXB8, HOXD10, HPD, HPDL, HPN, HSD11B1L, HSD17B13, HSD17B14, HSD17B7, HSD3B7, HSH2D, HSPA13, HSPA2, HSPA9, HSPB1, HSPB3, HUWE1, HYAL1, HYOU1, ICA1L, ID3, IDH1, IDH2, IFI6, IFIT1, IFNK, IFNLR1, IFRD1, IGFBP4, IGFBP6, IGSF10, IGSF9, IL17RD, IL17RE, IL17REL, IL1B, IL22RA1, IL2RB, IL32, IL6, IL7, IMP3, INHA, INHBB, INMT, INPP5J, INSL3, INSL4, IQGAP2, IRS2, ISLR, ISM1, ITGA2B, ITGB4, ITGBL1, ITPKA, JAG1, JAK2, JCAD, JPH2, JUN, JUP, KBTBD8, KCNAB3, KCNC1, KCNF1, KCNH3, KCNIP3, KCNJ2, KCNMB4, KCNN4, KCNQ1, KCNU1, KCTD15, KDELR3, KIAA1217, KIF17, KIF26B, KIF3C, KLC3, KLF15, KLF17, KLF2, KLF4, KLF7, KLHDC7B, KLHL13, KLHL24, KLHL30, KLLN, KLRC2, KLRC3, KLRC4, KLRK1, KREMEN1, KRT12, KRT15, KRT18, KRT8, LAMA1, LAMA3, LAMB3, LAMP3, LARGE2, LASP1NB, LCN10, LCN2, LCP1, LDHAL6B, LDHD, LEF1, LEMD1, LGALS9, LGI3, LGSN, LHFPL6, LHX1, LIMA1, LIPG, LIPH, LLGL2, LMO1, LMO2, LMO7, LMTK1, LMTK3, LOC124900467, LOC124904411, LOC124904542, LOXL2, LPCAT4, LPIN2, LRATD2, LRG1, LRP1, LRP1B, LRP2, LRRC20, LRRC32, LRRC45, LRRC73, LTBP1, LTBP2, LURAP1L, LXN, LYPD6, LYRM9, MAFA, MAFB, MAGEB2, MAGEB6, MAGED1, MAMDC2, MAML2, MAN1C1, MAP1A, MAP1B, MAP1LC3C, MAP2K6, MAP3K8, MAPK4, MAPK8IP2, MARCHF10, MARCHF2, MARCHF3, MATK, MB21D2, MDK, MED10, MEOX1, MESP2, MFAP3L, MFGE8, MFNG, MFSD2A, MGAT5B, MIA2, MISP3, MITF, MMP11, MMP15, MMRN2, MOB3B, MOGAT3, MORN4, MOV10L1, MPP1, MPP2, MPP7, MPZL2, MRAP2, MRC2, MROH6, MST1R, MT1E, MT1F, MTMR11, MUC16, MUC4, MUC5AC, MUC5B, MVD, MXD1, MXD3, MXD4, MYBPC2, MYH14, MYL9, MYLK, MYLK3, MYO15A, MYO18A, MYO1F, MYO7A, MYOCD, MYOM1, MYORG, MYPN, MYRF, MYT1, MYT1L, N4BP2, NACAD, NBPF1, NCAN, NCCRP1, NCKAP5, NCR3LG1, NCS1, NDRG1, NEIL1, NELL2, NEO1, NES, NEURL4, NFAM1, NFASC, NFATC4, NFIL3, NGEF, NGFR, NHLRC4, NHSL1, NIBAN1, NID2, NIPAL1, NIPSNAP1, NKD1, NKX2-3, NKX3-1, NLK, NLRP1, NMU, NNMT, NOD2, NOG, NOP58, NOTUM, NOXA1, NPC2, NPR3, NR1I3, NRGN, NRP2, NRXN3, NT5C1A, NTN5, NTNG2, NTSR1, NUDT17, NUDT7, NYAP1, OAZ2, OCEL1, OCLN, ODAD3, ODC1, OGDHL, OLAH, OLFM1, OLFML1, OLFML2A, ONECUT1, ONECUT2, OPRL1, OR51B5, ORAI3, OSBPL6, OSGIN1, OTOF, OTOG, OTOGL, OTULINL, P2RX1, P2RY6, P3H2, P4HA3, PABIR3, PACSIN1, PADI1, PADI3, PALM, PALMD, PAM, PAPLN, PAPPA, PAQR8, PARP8, PATL2, PAX8, PBX1, PBX4, PBXIP1, PC, PCDH1, PCDH10, PCDHB15, PCDHGA1, PCDHGC3, PCED1B, PCK1, PCLO, PCSK1, PDE11A, PDE2A, PDE7B, PDE9A, PDGFD, PDK4, PDLIM1, PDLIM2, PDZD7, PFKFB4, PHLDB1, PHYHIP, PIDD1, PIEZO1, PIEZO2, PIF1, PIGZ, PIK3AP1, PIK3CD, PIK3IP1, PIK3R1, PIK3R5, PILRA, PIP5K1B, PIP5KL1, PITPNM2, PITX2, PKD1L2, PKDCC, PKM, PKN3, PLA2G3, PLA2G4A, PLA2R1, PLAG1, PLAT, PLAU, PLCB4, PLCG2, PLCL1, PLCL2, PLD1, PLEKHB1, PLEKHF1, PLEKHG5, PLEKHO1, PLEKHS1, PLIN3, PLK3, PLRG1, PLXDC1, PLXNA2, PMEL, PNMT, POLN, POPDC2, POTEF, POU2AF2, POU5F2, PPARA, PPFIA4, PPFIBP2, PPP1R13L, PPP1R15A, PPP1R3G, PRAME, PREX1, PRICKLE2, PRKCB, PRKCE, PRKCG, PRKG1, PRKG2, PROCR, PROS1, PROSER1, PRSS23, PRSS56, PRSS8, PRTN3, PRXL2A, PSAT1, PSD4, PSPH, PSTPIP2, PTEN, PTGDS, PTGER4, PTH1R, PTK7, PTPRE, PTPRH, PTPRQ, PYCR1, PYGM, PYROXD1, PZP, QARS1, QPRT, RAB11FIP4, RAB3A, RAB3B, RAB40B, RAB4A, RAB7B, RABEPK, RAD51C, RAD9B, RAET1E, RAET1G, RAP1GAP, RAPGEF3, RAPGEFL1, RARB, RASAL1, RASD2, RASGRP2, RASGRP3, RASL11A, RASSF2, RASSF4, RASSF5, RBM24, RBM39, RBP4, RBP7, RCAN3, RCN3, RD3, REEP2, REEP6, REPS2, RFLNB, RGCC, RGMA, RGS16, RGS5, RGS9, RGS9BP, RHBDF1, RHBDL2, RHBDL3, RHOV, RIBC2, RILP, RIMBP3, RIMS1, RIN1, RINL, RNASEH2B, RNF144B, RNF150, RNF157, RNF182, RNF41, RNLS, RP9, RPF2, RPL22L1, RPP40, RRAD, RRAS, RTN2, RUNDC3B, RYR2, S100A14, S100A16, S100A3, S100A4, S100P, S1PR4, S1PR5, SALL4, SAMD11, SAMD12, SAMD5, SARDH, SATB2, SBK2, SCARF1, SCD5, SCG5, SCIN, SCN1B, SCN2A, SCN3B, SCN4A, SCN8A, SCNN1A, SDSL, SEC11C, SEC61A1, SEL1L, SELENOP, SEMA3D, SEMA3G, SEMA4B, SEMA5B, SEMA6B, SEMA6D, SEMA7A, SEPTIN3, SERPINB5, SERPINE1, SERPINF1, SERPINF2, SERPING1, SESN2, SFMBT2, SFXN3, SGK1, SGTB, SH2D5, SH2D7, SH3RF2, SH3TC2, SHD, SHF, SHROOM2, SIGLEC1, SIPA1L2, SLC10A4, SLC16A2, SLC16A5, SLC16A7, SLC1A2, SLC1A4, SLC22A15, SLC22A2, SLC23A1, SLC25A21, SLC25A27, SLC25A35, SLC25A4, SLC25A42, SLC27A1, SLC28A3, SLC2A12, SLC2A4, SLC30A3, SLC31A1, SLC35F3, SLC35G2, SLC38A5, SLC3A2, SLC43A2, SLC44A3, SLC45A1, SLC48A1, SLC4A3, SLC52A3, SLC5A10, SLC5A5, SLC6A16, SLC6A6, SLC7A2, SLC7A8, SLC8A3, SLC9A9, SLCO3A1, SLCO5A1, SLFN5, SLIT1, SMAD3, SMARCA1, SMG5, SMIM1, SMIM13, SMOX, SNAI1, SNCA, SNCG, SNTB1, SOCS1, SOCS2, SORBS1, SORBS2, SORL1, SOX9, SPACA6, SPARC, SPATA2L, SPATA31F3, SPATA4, SPCS3, SPDEF, SPDYC, SPEG, SPIN2A, SPINK4, SPINT1, SPINT2, SPMIP8, SPOCD1, SPON2, SPRY1, SPRY3, SPSB4, SPTB, SPTBN4, SPX, SRGAP3, SRPX2, SRRM3, SSBP2, ST14, ST3GAL5, ST6GALNAC1, STAB1, STAC2, STAG3, STARD10, STARD5, STARD8, STARD9, STAT5A, STAT5B, STC2, STEAP1, STEAP4, STMN1, STON1, STOX1, STRIP2, STXBP5L, STYK1, STYXL2, SUGCT, SULF1, SULF2, SULT1A1, SUSD2, SUSD5, SYCE1L, SYN2, SYNC, SYNGAP1, SYNGR1, SYNPO, SYNPO2, SYPL2, SYT12, SYTL4, SYTL5, TACR1, TAF1A, TAOK2, TAS2R13, TAS2R4, TBC1D8B, TBCD, TBXA2R, TBXAS1, TCEA1, TCEA3, TCF7L1, TCIM, TCIRG1, TCTN2, TENM2, TENT5C, TES, TESK1, TESK2, TESMIN, TEX19, TFPI, TGFB2, TGFBI, TGFBR3, TGM2, THBS1, TIGAR, TIMP4, TINCR, TIPE1, TKTL1, TLCD3B, TLE2, TLL2, TMC6, TMCC2, TMCC3, TMEM102, TMEM107, TMEM120A, TMEM121B, TMEM140, TMEM154, TMEM198, TMEM25, TMEM255B, TMEM266, TMEM268, TMEM270, TMEM40, TMEM45B, TMEM53, TMEM61, TMEM79, TMEM92, TMT1A, TMTC2, TNFRSF18, TNFRSF1B, TNFRSF9, TNFSF10, TNFSF4, TNFSF9, TNS1, TNS4, TOGARAM2, TP53TG5, TPRG1, TRERF1, TRIB3, TRIM15, TRIM36, TRIM54, TRIM6, TRIM62, TRPM2, TRPM3, TRPS1, TSHZ2, TSPAN1, TSPAN13, TSPAN15, TSPAN18, TSSK6, TTC16, TUB, TUBB4A, TUBE1, TUSC3, TXNL4B, U2AF1L4, UBA7, UFM1, UGT3A1, UNC13A, UNC5A, UNC5B, UNC5C, UPP1, USH1C, USP2, USP27X, USP43, VAV3, VEGFA, VEGFC, VGF, VSIG2, VWF, WARS1, WIPF1, WNK4, WNT10B, WNT6, WT1, WWC3, XG, YBX2, YPEL1, YPEL2, YPEL3, YRDC, YY2, ZBTB21, ZBTB46, ZC3H8, ZDHHC21, ZFYVE19, ZG16, ZMYND10, ZMYND15, ZNF10, ZNF114, ZNF25, ZNF331, ZNF365, ZNF37A, ZNF391, ZNF44, ZNF441, ZNF443, ZNF488, ZNF503, ZNF525, ZNF585A, ZNF608, ZNF621, ZNF674, ZNF700, ZNF717, ZNF772, ZNF774, ZNF776, ZNF792, ZNF799, ZSCAN2
Column: JCB_202101021_TableS2.xlsx-KO_overlapped__VS_WT-ENSEMBL
Caption: important for metabolic adaptation to mitochondrial dysfunction (Fig. 4 E, Fig. S1 C, and **Table S2**)  is a differential genes list in NEURL4 WT and KO cells  Click here for additional data file

Genes (1337): A2M, ABCA12, ABCA5, ABCA8, ABCB9, ABCG2, ABHD3, ABTB1, ACOT11, ACOX2, ACP3, ACRBP, ACSL5, ACSM3, ACVR1C, ADAM11, ADAM23, ADAMTS3, ADAMTS4, ADAMTS7, ADAMTS8, ADAMTSL4, ADCY5, ADD2, ADD3, ADGRA2, ADORA1, ADPRH, ADRA1B, ADRB2, AFF1, AGTPBP1, AHNAK, AIFM3, AJUBA, AK7, AKAP12, AKNA, AKR1C2, AKTIP, ALCAM, ALDOC, ALPG, ALPI, ALS2CL, ALX4, AMMECR1L, AMOT, ANGPT1, ANGPTL4, ANK3, ANKDD1A, ANKFN1, ANKRD1, ANO2, ANO9, ANTXR2, ANXA6, ANXA9, AP3B2, APBB1, APOBEC3B, APOBR, APOL1, APOL3, AQP1, ARC, ARG2, ARHGAP24, ARHGAP29, ARHGAP9, ARHGEF25, ARHGEF26, ARID3A, ARMH1, ARRB1, ARRDC3, ARRDC4, ART5, ASAP3, ASB18, ASB5, ASB9, ASIC1, ATF3, ATF5, ATG2A, ATP1B2, ATP2A3, ATP2B4, ATP6V0A4, ATP6V1C2, ATP8A1, ATP8B3, ATRNL1, B3GALT4, B3GNT3, B3GNT5, B4GALNT4, BAIAP3, BCAM, BCAR3, BCAT1, BCKDHB, BCL6B, BDKRB1, BDKRB2, BDNF, BEGAIN, BEND6, BGN, BIRC7, BLACAT1, BLK, BMP4, BNC2, BORCS7, BSN, BSPRY, BTBD19, BTBD8, BTC, BTN2A2, BTN3A1, BTN3A2, BTN3A3, C11orf86, C14orf132, C15orf62, C1QL1, C1QL4, C1QTNF1, C1QTNF6, C1orf115, C2CD4D, C3, C3orf80, C5AR1, C6orf132, C8orf74, CA12, CA14, CA5B, CA9, CABP4, CACNA1D, CACNA1G, CACNA2D1, CACNB2, CACNB3, CADM1, CALHM3, CAMK2G, CAMK2N2, CAMK4, CAMLG, CARD10, CARD14, CARD6, CASKIN1, CAVIN1, CAVIN2, CBFA2T3, CBX4, CCDC121, CCDC171, CCDC177, CCDC33, CCDC54, CCDC80, CCDC81, CCL2, CCL21, CCL26, CCN2, CCN5, CCND1, CCNG2, CCNI2, CCT6B, CD19, CD70, CD9, CDC42BPG, CDC42EP1, CDH1, CDH2, CDH5, CDK18, CDK6, CDKN2B, CDKN2C, CEBPA, CEBPG, CECR2, CELSR2, CES3, CETP, CFAP92, CFH, CFI, CGN, CGNL1, CHP1, CHP2, CHRD, CHRFAM7A, CHRNA7, CHRNA9, CHRNB4, CHRND, CHST13, CHST6, CHSY3, CIB2, CIMAP1C, CIROZ, CKMT1A, CKMT1B, CLCF1, CLCN4, CLDN1, CLDN4, CLDN7, CLEC2D, CLGN, CLIC2, CLIP2, CLPSL2, CLTCL1, CMKLR2, CNFN, CNGB1, CNTFR, CNTN2, COL13A1, COL14A1, COL1A1, COL25A1, COL3A1, COL4A3, COL4A4, COL4A6, COL5A3, COL6A1, COL6A2, COL8A1, COL8A2, COL9A2, COLEC10, COLGALT2, COQ10A, CORO6, CP, CPA4, CPA5, CPEB2, CPLX1, CPLX2, CPT1C, CRABP2, CRACDL, CRB2, CREB3L1, CREB3L3, CREB5, CREG2, CRHR2, CRIP1, CRYZ, CSF2RA, CSGALNACT2, CSPG4, CSPG5, CSRNP2, CSTA, CTF1, CTSF, CTSH, CTSS, CTSV, CTTNBP2, CTXN1, CXCL2, CXCR4, CXXC4, CYFIP2, CYP1B1, CYP27C1, CYS1, DAND5, DAPK2, DBNDD1, DCLK2, DDIT3, DENND1C, DENND2C, DENND2D, DENND4A, DES, DGKH, DHRS1, DHRS2, DISC1, DISP3, DIXDC1, DKK1, DKK3, DLG4, DLX1, DMBX1, DMC1, DMGDH, DNAAF3, DNAJC10, DNAJC12, DNAJC22, DNASE1L1, DNM1, DNM3, DNMBP, DNMT3B, DOC2A, DOK7, DRC10, DRC11, DRP2, DUSP6, DUSP9, DYNLL2, DYRK4, ECM2, EDA, EDA2R, EDN1, EDNRA, EEIG2, EFCC1, EFHD2, EFNA3, EFR3B, EGLN3, EHBP1L1, EIF1B, EIF4B, EIF4EBP1, ELFN1, ELFN2, ELMO1, ELOVL2, ELOVL4, EML3, EMP2, ENC1, ENO2, ENO3, ENTPD8, EOMES, EPB41L5, EPCAM, EPHB3, EPN3, ERAP2, ERBB3, ERICH2, ERN1, ERVFRD-1, ETNK2, ETNPPL, EVA1B, EVL, EVPLL, EXTL1, F11R, F2RL1, F2RL2, F3, F7, FA2H, FABP3, FABP6, FAIM2, FAM107A, FAM110D, FAM111B, FAM131C, FAM13C, FAM167A, FAM167B, FAM171A2, FAM24B, FAM43A, FAM81A, FAM89A, FBN2, FBN3, FBXO2, FBXO27, FBXO47, FBXO6, FBXO9, FCGR2A, FCGRT, FGA, FGB, FGD3, FGF13, FGF19, FGF2, FGFBP1, FGFBP3, FGFR2, FGFR4, FGG, FGL1, FHAD1, FHL1, FKBP1B, FLRT1, FLRT2, FLVCR2, FN3K, FOLR1, FOS, FOXB1, FOXC1, FRAS1, FRK, FRMD3, FSCN1, FST, FUCA1, FZD4, GADD45A, GAGE12H, GALK1, GALNT1, GALNT2, GALNT5, GARIN1A, GBP2, GCC1, GCGR, GCK, GCNT2, GDF15, GDPD5, GEM, GFPT1, GIPC3, GIPR, GJB2, GJB3, GLI1, GLP2R, GLUL, GM2A, GMPR, GNAO1, GNG7, GOLGA6L7, GOLGA8H, GOLGA8K, GOLGA8N, GOLGA8O, GOLGA8Q, GOLGA8R, GOLGA8S, GPER1, GPM6B, GPNMB, GPR137B, GPR137C, GPR155, GPR158, GPR162, GPR173, GPR176, GPR37L1, GPRC5B, GPS2, GPT2, GRAMD2B, GRB10, GRB7, GRIK2, GRIN1, GRIN2C, GRIP2, GRK5, GRM1, GSDME, GSN, GSTA4, GSTM4, GTPBP10, GXYLT2, H2BC1, HAPLN3, HCN4, HDAC9, HEMK2, HEY1, HEYL, HGF, HHIP, HIC1, HIPK2, HIVEP3, HLA-DMA, HMCN1, HMCN2, HMG20B, HMGA2, HMSD, HNF4G, HOXB13, HOXB8, HOXD10, HPD, HPDL, HPN, HSD11B1L, HSD17B13, HSD17B14, HSD17B7, HSD3B7, HSH2D, HSPA13, HSPA2, HSPA9, HSPB1, HSPB3, HUWE1, HYAL1, HYOU1, ICA1L, ID3, IDH1, IDH2, IFI6, IFIT1, IFNK, IFNLR1, IFRD1, IGFBP4, IGFBP6, IGSF10, IGSF9, IL17RD, IL17RE, IL17REL, IL1B, IL22RA1, IL2RB, IL32, IL6, IL7, IMP3, INHA, INHBB, INMT, INPP5J, INSL3, INSL4, IQGAP2, IRS2, ISLR, ISM1, ITGA2B, ITGB4, ITGBL1, ITPKA, JAG1, JAK2, JCAD, JPH2, JUN, JUP, KBTBD8, KCNAB3, KCNC1, KCNF1, KCNH3, KCNIP3, KCNJ2, KCNMB4, KCNN4, KCNQ1, KCNU1, KCTD15, KDELR3, KIAA1217, KIF17, KIF26B, KIF3C, KLC3, KLF15, KLF17, KLF2, KLF4, KLF7, KLHDC7B, KLHL13, KLHL24, KLHL30, KLLN, KLRC2, KLRC3, KLRC4, KLRC4-KLRK1, KLRK1, KREMEN1, KRT12, KRT15, KRT18, KRT8, LAMA1, LAMA3, LAMB3, LAMP3, LARGE2, LASP1NB, LCN10, LCN2, LCP1, LDHAL6B, LDHD, LEF1, LEMD1, LGALS9, LGI3, LGSN, LHFPL6, LHX1, LIMA1, LIPG, LIPH, LLGL2, LMO1, LMO2, LMO7, LMTK1, LMTK3, LOXL2, LPCAT4, LPIN2, LRATD2, LRG1, LRP1, LRP1B, LRP2, LRRC20, LRRC32, LRRC45, LRRC73, LTBP1, LTBP2, LURAP1L, LXN, LYPD6, LYRM9, MAFA, MAFB, MAGEB2, MAGEB6, MAGED1, MAMDC2, MAML2, MAN1C1, MAP1A, MAP1B, MAP1LC3C, MAP2K6, MAP3K8, MAPK4, MAPK8IP2, MARCHF10, MARCHF3, MARCHF5, MATK, MB21D2, MDK, MED10, MEOX1, MESP2, MFAP3L, MFGE8, MFNG, MFSD2A, MGAT5B, MIA2, MISP3, MITF, MMP11, MMP15, MMRN2, MOB3B, MOGAT3, MORN4, MOV10L1, MPP1, MPP2, MPP7, MPZL2, MRAP2, MRC2, MROH6, MST1R, MT1E, MT1F, MTMR11, MUC16, MUC4, MUC5AC, MUC5B, MVD, MXD1, MXD3, MXD4, MYBPC2, MYH14, MYL9, MYLK, MYLK3, MYO15A, MYO18A, MYO1F, MYO7A, MYOCD, MYOM1, MYORG, MYPN, MYRF, MYT1, MYT1L, N4BP2, NACAD, NBPF1, NCAN, NCCRP1, NCKAP5, NCR3LG1, NCS1, NDRG1, NEIL1, NELL2, NEO1, NES, NEURL4, NFAM1, NFASC, NFATC4, NFIL3, NGEF, NGFR, NHLRC4, NHSL1, NIBAN1, NID2, NIPAL1, NIPSNAP1, NKD1, NKX2-3, NKX3-1, NLK, NLRP1, NMU, NNMT, NOD2, NOG, NOP58, NOTUM, NOXA1, NPC2, NPR3, NR1I3, NRGN, NRP2, NRXN3, NT5C1A, NTN5, NTNG2, NTSR1, NUDT17, NUDT7, NYAP1, OAZ2, OCEL1, OCLN, ODAD3, ODC1, OGDHL, OLAH, OLFM1, OLFML1, OLFML2A, ONECUT1, ONECUT2, OPRL1, OR51B5, ORAI3, OSBPL6, OSGIN1, OTOF, OTOG, OTOGL, OTULINL, P2RX1, P2RY6, P3H2, P4HA3, PABIR3, PACSIN1, PADI1, PADI3, PALM, PALMD, PAM, PAPLN, PAPPA, PAQR8, PARP8, PATL2, PAX8, PBX1, PBX4, PBXIP1, PC, PCDH1, PCDH10, PCDHB15, PCDHGA1, PCDHGC3, PCED1B, PCK1, PCLO, PCSK1, PDE11A, PDE2A, PDE7B, PDE9A, PDGFD, PDK4, PDLIM1, PDLIM2, PDZD7, PFKFB4, PHLDB1, PHYHIP, PIDD1, PIEZO1, PIEZO2, PIF1, PIGZ, PIK3AP1, PIK3CD, PIK3IP1, PIK3R1, PIK3R5, PILRA, PIP5K1B, PIP5KL1, PITPNM2, PITX2, PKD1L2, PKDCC, PKM, PKN3, PLA2G3, PLA2G4A, PLA2R1, PLAG1, PLAT, PLAU, PLCB4, PLCG2, PLCL1, PLCL2, PLD1, PLEKHB1, PLEKHF1, PLEKHG5, PLEKHO1, PLEKHS1, PLIN3, PLK3, PLRG1, PLXDC1, PLXNA2, PMEL, PNMT, POLN, POPDC2, POTEF, POU2AF2, POU5F2, PPARA, PPFIA4, PPFIBP2, PPP1R13L, PPP1R15A, PPP1R3G, PRAME, PREX1, PRICKLE2, PRKCB, PRKCE, PRKCG, PRKG1, PRKG2, PROCR, PROS1, PROSER1, PRSS23, PRSS56, PRSS8, PRTN3, PRXL2A, PSAT1, PSD4, PSPH, PSTPIP2, PTEN, PTGDS, PTGER4, PTH1R, PTK7, PTPRE, PTPRH, PTPRQ, PYCR1, PYGM, PYROXD1, PZP, QPRT, RAB11FIP4, RAB3A, RAB3B, RAB40B, RAB4A, RAB7B, RABEPK, RAD51C, RAD9B, RAET1E, RAET1G, RAP1GAP, RAPGEF3, RAPGEFL1, RARB, RASAL1, RASD2, RASGRP2, RASGRP3, RASL11A, RASSF2, RASSF4, RASSF5, RBM24, RBM39, RBP4, RBP7, RCAN3, RCN3, RD3, REEP2, REEP6, REPS2, RFLNB, RGCC, RGMA, RGS16, RGS5, RGS9, RGS9BP, RHBDF1, RHBDL2, RHBDL3, RHOV, RIBC2, RILP, RIMBP3, RIMS1, RIN1, RINL, RNASEH2B, RNF144B, RNF150, RNF157, RNF182, RNF41, RNLS, RP9, RPF2, RPL22L1, RPP40, RRAD, RRAS, RTN2, RUNDC3B, RYR2, S100A14, S100A16, S100A3, S100A4, S100P, S1PR4, S1PR5, SALL4, SAMD11, SAMD12, SAMD5, SARDH, SATB2, SBK2, SCARF1, SCD5, SCG5, SCIN, SCN1B, SCN2A, SCN3B, SCN4A, SCN8A, SCNN1A, SDSL, SEC11C, SEC61A1, SEL1L, SELENOP, SEMA3D, SEMA3G, SEMA4B, SEMA5B, SEMA6B, SEMA6D, SEMA7A, SEPTIN3, SERPINB5, SERPINE1, SERPINF1, SERPINF2, SERPING1, SESN2, SFMBT2, SFXN3, SGK1, SGTB, SH2D5, SH2D7, SH3RF2, SH3TC2, SHD, SHF, SHROOM2, SIGLEC1, SIPA1L2, SLC10A4, SLC16A2, SLC16A5, SLC16A7, SLC1A2, SLC1A4, SLC22A15, SLC22A2, SLC23A1, SLC25A21, SLC25A27, SLC25A35, SLC25A4, SLC25A42, SLC27A1, SLC28A3, SLC2A12, SLC2A4, SLC30A3, SLC31A1, SLC35F3, SLC35G2, SLC38A5, SLC3A2, SLC43A2, SLC44A3, SLC45A1, SLC48A1, SLC4A3, SLC52A3, SLC5A10, SLC5A5, SLC6A16, SLC6A6, SLC7A2, SLC7A8, SLC8A3, SLC9A9, SLCO3A1, SLCO5A1, SLFN5, SLIT1, SMAD3, SMARCA1, SMG5, SMIM1, SMIM13, SMOX, SNAI1, SNCA, SNCG, SNTB1, SOCS1, SOCS2, SORBS1, SORBS2, SORL1, SOX9, SPACA6, SPARC, SPATA2L, SPATA31F3, SPATA4, SPCS3, SPDEF, SPDYC, SPEG, SPIN2A, SPINK4, SPINT1, SPMIP8, SPOCD1, SPON2, SPRY1, SPRY3, SPSB4, SPTB, SPTBN4, SPX, SRGAP3, SRPX2, SRRM3, SSBP2, ST14, ST3GAL5, ST6GALNAC1, STAB1, STAC2, STAG3, STARD10, STARD5, STARD8, STARD9, STAT5A, STAT5B, STC2, STEAP1, STEAP4, STMN1, STON1, STOX1, STRIP2, STXBP5L, STYK1, SUGCT, SULF1, SULF2, SULT1A1, SUSD2, SUSD5, SYCE1L, SYN2, SYNC, SYNGAP1, SYNGR1, SYNPO, SYNPO2, SYPL2, SYT12, SYTL4, SYTL5, TACR1, TAF1A, TAOK2, TAS2R13, TAS2R4, TBC1D8B, TBCD, TBXA2R, TBXAS1, TCEA1, TCEA3, TCF7L1, TCIM, TCIRG1, TCTN2, TENM2, TENT5C, TES, TESK1, TESK2, TESMIN, TEX19, TFPI, TGFB2, TGFBI, TGFBR3, TGM2, THBS1, TIGAR, TIMP4, TINCR, TIPE1, TKTL1, TLCD3B, TLE2, TLL2, TMC6, TMCC2, TMCC3, TMEM102, TMEM107, TMEM120A, TMEM121B, TMEM140, TMEM154, TMEM198, TMEM25, TMEM255B, TMEM266, TMEM268, TMEM270, TMEM40, TMEM45B, TMEM53, TMEM61, TMEM79, TMEM92, TMT1A, TMTC2, TNFRSF18, TNFRSF1B, TNFRSF9, TNFSF10, TNFSF4, TNFSF9, TNS1, TNS4, TOGARAM2, TP53TG5, TPRG1, TRERF1, TRIB3, TRIM15, TRIM36, TRIM54, TRIM6, TRIM62, TRPM2, TRPM3, TRPS1, TSHZ2, TSPAN1, TSPAN13, TSPAN15, TSPAN18, TSSK6, TTC16, TUB, TUBB4A, TUBE1, TUSC3, TXNL4B, U2AF1L4, UBA7, UFM1, UGT3A1, UNC13A, UNC5A, UNC5B, UNC5C, UPP1, USH1C, USP2, USP27X, USP43, VAV3, VEGFA, VEGFC, VGF, VSIG2, VWF, WARS1, WIPF1, WNK4, WNT10B, WNT6, WT1, WWC3, XG, YBX2, YPEL1, YPEL2, YPEL3, YRDC, YY2, ZBTB21, ZBTB46, ZC3H8, ZDHHC21, ZFYVE19, ZG16, ZMYND10, ZMYND15, ZNF10, ZNF114, ZNF25, ZNF331, ZNF365, ZNF37A, ZNF391, ZNF44, ZNF441, ZNF443, ZNF488, ZNF503, ZNF525, ZNF585A, ZNF608, ZNF621, ZNF674, ZNF700, ZNF717, ZNF772, ZNF774, ZNF776, ZNF792, ZNF799, ZSCAN2
Column: JCB_202101021_TableS2.xlsx-KO_overlapped__VS_WT-Gene_ID
Caption: important for metabolic adaptation to mitochondrial dysfunction (Fig. 4 E, Fig. S1 C, and **Table S2**)  is a differential genes list in NEURL4 WT and KO cells  Click here for additional data file

Genes (492): ABCF3, ACAA2, ACLY, ACOT9, ACP1, ACSL4, ACTBL2, ACTN3, ACTN4, ADAR, AGPS, AHNAK, AIFM2, ALDH18A1, ARCN1, ARF4, ARHGAP19, ARL1, ARL8B, ASNS, ASS1, ATP2A2, ATP5F1A, ATP5F1B, ATP5F1C, BAG2, BANF1, BAZ1B, BIN3, BLMH, BLVRB, BOP1, BRIX1, BUB3, CAD, CALML5, CAND1, CAT, CBR1, CCT2, CCT3, CCT4, CCT5, CCT6A, CCT7, CCT8, CDIPT, CDSN, CHD1L, CHORDC1, CLIC1, CLTC, COASY, COPA, COPB1, COPG1, COXFA4, CPS1, CPT1A, CSDE1, CSE1L, CSNK1A1, CSTA, CTNND1, CTSC, CUL4B, CYS1, DCAF13, DCD, DDX10, DDX17, DDX18, DDX21, DDX46, DDX47, DDX5, DHRS4, DHX15, DHX9, DIAPH1, DKC1, DNAI4, DNM1L, DNTTIP2, DPM1, DSC1, DSG1, DSG2, DSP, DST, DUSP1, DYNC1H1, EEF1B2, EEF1G, EEF2, EFTUD2, EIF2S1, EIF3B, EIF3G, EIF4A3, EIF4G1, EIF6, ELAVL1, EMC10, EMD, ENO1, EPPK1, EPRS1, ETFA, EXD3, FAF2, FAR1, FASN, FBL, FEN1, FLG, FLG2, FLNA, FLNB, FLT1, FSCN1, FTSJ3, G6PD, GANAB, GAPDH, GAPVD1, GCN1, GPC1, GRPEL1, GSTM1, GSTM3, GTF2I, GTPBP4, H3-7, H4C1, HADHA, HEATR1, HECTD4, HNRNPA1, HNRNPA2B1, HNRNPA3, HNRNPC, HNRNPD, HNRNPDL, HNRNPF, HNRNPH1, HNRNPH2, HNRNPH3, HNRNPK, HNRNPL, HNRNPM, HNRNPU, HNRNPUL1, HRNR, HSD17B10, HSD17B12, HSD17B4, HSP90AA1, HSP90AB1, HSP90B1, HSPA5, HSPA8, HSPA9, HSPB1, HSPD1, IARS1, IDH1, IDH3G, ILF3, IMMT, IMP3, ING3, IPO5, IPO9, IQGAP1, ITPR1, ITPR3, ITPRID2, JUP, KCNAB2, KCNJ13, KDM2A, KDM5A, KHDRBS1, KIF11, KLHL22, KPNB1, KRAS, KRT1, KRT10, KRT14, KRT15, KRT16, KRT17, KRT18, KRT19, KRT2, KRT4, KRT5, KRT7, KRT72, KRT77, KRT78, KRT8, KRT80, KRT9, LAMA5, LAS1L, LDHB, LEO1, LGALS7, LIG3, LMNA, LMNB1, LRPPRC, LRRC40, LRRC59, LRRTM4, LRTM3, LYZ, MACROH2A1, MAK16, MAP2K2, MAP3K3, MATR3, MBIP, MCM3, MCM4, MCM5, MCM6, MCM7, MISP, MLF2, MPDU1, MPRIP, MRE11, MTCH1, MTHFD1, MTHFD1L, MYH10, MYH14, MYH9, MYO1B, MYO1C, MYO1E, NAT10, NBAS, NCCRP1, NDUFS3, NES, NIFK, NKRF, NLN, NOL11, NOLC1, NONO, NOP2, NOP56, NOP58, NPM1, NSUN2, NUCLEOLIN, NUMA1, NUP107, NUP155, NUP188, NUP205, NUP210, NUP214, NUP93, NUP98, PABPC1, PARP1, PARP9, PCBP1, PCBP2, PCMT1, PDCD11, PDGFA, PES1, PFKL, PFKM, PFKP, PFN1, PGAM5, PGK1, PHB1, PHB2, PHGDH, PICALM, PIGQ, PKM, PKN2, PKP2, PLEC, PLOD3, PLPBP, PLRG1, POLR2H, PPIA, PRAMEF4, PRDX1, PRDX2, PRDX4, PRKDC, PRPF19, PRPF38A, PRPF6, PRPF8, PRSS56, PSD3, PSMA5, PSMC5, PSMC6, PSMD2, PSME3, PTGR1, PUF60, PWP2, RAB10, RAB14, RAB21, RAB35, RAB39A, RAB7A, RACK1, RALY, RAN, RBM14, RBM25, RBM39, RBM8A, RCN2, RHEB, RHOG, RICTOR, RNF146, RPA1, RPF1, RPL10A, RPL11, RPL12, RPL13, RPL15, RPL18, RPL18A, RPL19, RPL21, RPL22, RPL23, RPL24, RPL28, RPL3, RPL35A, RPL36, RPL4, RPL6, RPL7, RPL7A, RPL7L1, RPL8, RPS11, RPS14, RPS15A, RPS16, RPS18, RPS2, RPS20, RPS23, RPS24, RPS27, RPS27L, RPS3, RPS3A, RPS6, RPS8, RPS9, RPSA, RRM1, RRP1, RRP9, RRS1, RSF1, RSL1D1, RSL24D1, RUVBL1, S100A8, S100A9, SACK1H, SBDS, SBSN, SDHA, SEC16A, SEC24C, SERPINH1, SF3B1, SF3B3, SFN, SFPQ, SFXN1, SGMS1, SH2D3C, SLC16A1, SLC16A3, SLC25A1, SLC25A10, SLC25A11, SLC25A13, SLC25A20, SLC25A3, SLC25A6, SLC35B2, SLC3A2, SLC67A1, SLC7A5, SMC3, SMTN, SNRNP200, SNRPD1, SNRPE, SON, SPATA7, SPATS2L, SPG11, SPTAN1, SPTBN1, SPTBN2, SRSF3, SSBP1, SSR4, SSRP1, STAT3, SUPT16H, SYNE2, SYNM, TARDBP, TARS1, TBL3, TCP1, TECR, TEX15, TFRC, TGM1, TIMM44, TMEM214, TMEM33, TMPO, TMT1A, TNPO1, TOP2A, TOP2B, TP53BP1, TRA2A, TRA2B, TRAP1, TRIM28, TRIP6, TSFM, TTC28, TUBA4A, TUBB, TUBB3, TUBB4A, TUBB4B, TUBB6, TUBB8, TUFM, U2AF1, U2AF2, UBA1, UBE2M, UPF1, UTP15, UTP18, UTP4, UTP6, VDAC2, VIM, VPS35, WDR12, WDR3, WDR36, WDR43, WDR74, WDR75, XPO1, XRCC1, XRCC5, XRCC6, XRN2, ZC3H18, ZC3HAV1
Column: JCB_202101021_TableS1.xlsx-SILAC_raw_data-Gene_names; JCB_202101021_TableS1.xlsx-SILAC_raw_data-Gene_names_1
Caption: both KO cell lines and confirmed in two separate experiments (Fig. S2 A and **Table S1**)  shows raw proteomic data and a list of potential NERL4 targets  Click here for additional data file

Paper: PMC8932523 (part 2 of 3)
